Paper: PMC12636887
Source: Rummagene, which extracts columns of genes from supplementary tables. Genes are given as human symbols even where the study used another organism, and not in the table's order.

Column: mmc3.xlsx-Table_S2_Cancermine_Up-Table_S2
Genes (27): ADAMTS9 APLN ARHGAP10 CCL4 CSN3 DLG2 EPHB1 FABP7 FMOD GSTM3 HOXA5 HTRA3 INHBB KCNJ2 LOX MUC16 NPAS2 NPAS3 OIP5 PAK6 PDPN PLCD3 SERPINE1 SHISA3 SLC39A5 SPON2 UPK1B

Column: mmc3.xlsx-Table_S2_Cancermine_Down-Table_S2
Genes (18): CCDC170 CDK5R1 COL4A5 DBP ESRP1 FMN2 GRM8 GUCY2C IGFBP2 MTHFD1L NRG4 PER2 PER3 SGPP2 SUSD4 TIAM2 TNNC1 USP2
